Paper: PMC9174176 (part 6 of 7)
Gene lists read by software from the paper's tables and supplementary files (Rummagene). Names were converted to human gene symbols, whatever the organism studied; row order is not kept.

Column: 41467_2022_30924_MOESM5_ESM.xlsx-CO7-SYMBOL
Caption: transposase-accessible chromatin sequencing (ATAC-seq) of the intermediates according to their fluorescence dynamics (Supplementary Data **3**)  Supplementary Data 3
Genes (1524): A2ML1, AASS, ABCB11, ABCD2, ABHD10, ABHD12B, ABHD4, ABL1, ABLIM1, ABLIM3, ACAP2, ACER2, ACKR2, ACKR3, ACOT7, ACP3, ACSF2, ACSL3, ACSL4, ACTB, ACTL7B, ACTN4, ACTR2, ACTRT1, ACVR1, ADAM28, ADAMTS1, ADAMTS9, ADAR, ADCK1, ADCY5, ADGRD1, ADGRF1, ADGRL2, ADRA1D, AFAP1L1, AFF1, AFF2, AFF4, AGAP1, AGBL4, AGTPBP1, AGTR1, AHCYL2, AIM2, AK4, AKAP1, AKAP12, AKAP13, AKAP3, AKAP6, ALCAM, ALDH1L1, ALDH2, ALDH7A1, ALKBH1, AMMECR1, ANAPC1, ANAPC13, ANGEL1, ANK2, ANK3, ANKDD1B, ANKH, ANKRD12, ANKRD22, ANKRD23, ANKRD40CL, ANKRD55, ANKS1A, ANO6, ANXA10, ANXA2, ANXA8, AP1S3, AP2B1, AP3B1, APELA, APLN, APLNR, APOBEC1, APOBEC4, APOLD1, APP, AQP1, AR, ARAP3, ARHGAP12, ARHGAP21, ARHGAP26, ARHGAP31, ARHGAP32, ARHGEF10, ARHGEF26, ARHGEF37, ARHGEF38, ARHGEF40, ARID1B, ARK2C, ARL1, ARL8B, ARMC8, ARMH3, ARPP21, ARRDC2, ARSI, ART4, ASAP1, ASB1, ASB4, ASCC3, ASH2L, ASRGL1, ASXL2, ASXL3, ATAD3B, ATE1, ATF7IP, ATG4C, ATP10B, ATP11B, ATP1A1, ATP1B3, ATP2B4, ATP6V0A4, AVPR2, AXDND1, B3GNT2, B4GALT5, BACH2, BAIAP2, BARD1, BARHL1, BATF3, BAZ2B, BBS2, BCAP31, BCAT1, BCKDHB, BCL11A, BCL2L14, BCL6, BCL7C, BFSP2, BHMT, BIK, BKGD, BLCAP, BLTP3B, BMP2, BMP2K, BMP3, BMPR2, BMS1, BORCS5, BRCA2, BRD7, BRINP1, BTBD19, BTC, BTF3, BTLA, BUB1, C10orf95, C11orf96, C12orf75, C16orf54, C17orf67, C1QTNF2, C1QTNF5, C1orf115, C3orf18, C3orf38, C4orf33, C4orf50, C5orf46, C6, C6orf52, C9orf57, CA8, CAB39, CACFD1, CACHD1, CACNA1C, CACNA2D4, CALD1, CAMKMT, CAPN5, CAPRIN1, CAPS, CARD18, CARS2, CARTPT, CASQ2, CAT, CBFA2T2, CBLB, CBLN2, CBX4, CBX7, CC2D2A, CCDC141, CCDC15, CCDC192, CCDC33, CCDC50, CCDC86, CCDC93, CCL2, CCL20, CCL26, CCN6, CCND3, CCNE1, CCNG1, CCNY, CCNYL1, CD109, CD164, CD82, CD84, CD9, CD99L2, CDC14A, CDC23, CDC42, CDCP1, CDH11, CDH13, CDH17, CDH18, CDH8, CDHR3, CDK1, CDK5RAP2, CDKAL1, CDKL4, CDKN2AIP, CDKN3, CDYL, CELF6, CEMIP2, CEP290, CEP85L, CERCAM, CFAP20DC, CFAP69, CFDP1, CFLAR, CGN, CHCHD6, CHD2, CHD7, CHID1, CHM, CHMP1B, CHN1, CHODL, CHORDC1, CHST15, CHSY1, CHSY3, CIBAR1, CITED4, CKMT2, CLDN20, CLEC12B, CLEC16A, CLEC2A, CLINT1, CLMN, CLRN2, CMC2, CMSS1, CMTM4, CNGA2, CNNM4, CNOT10, CNOT6L, CNTN6, CNTNAP4, COBL, COBLL1, COL1A2, COL23A1, COL26A1, COL4A1, COL4A6, COQ10A, CORO7, CPEB1, CPEB4, CPLX4, CPNE4, CPSF6, CPT1B, CPVL, CRACD, CREBBP, CRELD1, CREM, CRIM1, CRIP3, CRISPLD1, CRNN, CRPPA, CSNK1G3, CSTF2, CT45A1, CTBP2, CTDSPL, CTIF, CTNNA1, CTNND2, CTSB, CTSO, CUL1, CUL4A, CXCR4, CYLC1, DAAM1, DAB2IP, DACT2, DAP3, DAW1, DBR1, DCAF8L2, DCBLD2, DCC, DCDC1, DCN, DCPH1, DCTD, DCUN1D2, DDX3X, DDX43, DDX47, DEFB136, DEK, DENND2A, DENND3, DENND5A, DERA, DGCR8, DGKI, DHFR2, DHRS7C, DHX30, DIAPH1, DIAPH3, DIDO1, DIP2B, DIPK1A, DLD, DLG1, DLG2, DLGAP1, DLGAP4, DLK1, DMAC1, DMRTB1, DMXL1, DMXL2, DNA2, DNAAF11, DNAH14, DNAH3, DNAH6, DNAH9, DNAI2, DNAJC1, DNAJC15, DNAJC18, DNTT, DNTTIP2, DOCK11, DOCK8, DOCK9, DPEP1, DPPA3, DPY19L1, DPY19L2, DRC8, DRC9, DRGX, DRICH1, DSC3, DSCAML1, DSTYK, DTNB, DUSP14, DUSP16, DUSP26, DUSP9, DYNC1I1, DYNC2H1, EBF1, EBF3, EDA2R, EED, EEF1A1, EEFSEC, EFHB, EFHD1, EFNA5, EFS, EIF4A2, EIF4G1, ELAC2, ELAVL4, ELF4, ELFN1, ENAH, ENKUR, ENO1, ENOX2, ENSA, EOMES, EPB41L4A, EPHA4, EPHB1, EPHB2, EPS8, EPSTI1, ERC1, ERC2, ERP29, ESRRG, ETS1, ETV3, ETV6, EVC, EXOC2, EYA4, F2RL1, F9, FA2H, FABP2, FABP7, FAM107A, FAM107B, FAM114A2, FAM117A, FAM13B, FAM168A, FAM169A, FAM193B, FAM219B, FAM222B, FAM241A, FAM78B, FAM81B, FAM8A1, FAN1, FANCF, FARSB, FASLG, FASTK, FAT4, FAXC, FBN1, FBP1, FBXL17, FBXO2, FBXW11, FBXW4, FCN1, FDFT1, FECH, FEM1C, FER, FERMT1, FEZ1, FEZ2, FGD4, FGF12, FGF6, FGFR4, FILIP1L, FKBP5, FKTN, FLACC1, FLNB, FLRT3, FLYWCH2, FMN1, FMNL2, FNBP1, FNDC3B, FNTA, FNTB, FOXB1, FOXB2, FOXI3, FOXJ2, FOXK2, FOXL2NB, FOXN3, FOXP1, FOXQ1, FRAS1, FRMD3, FRMD6, FRMPD3, FRY, FRYL, FSIP1, FSTL4, FTO, FUS, FUT8, FXR1, FXYD4, FZD1, G6PD, GAB3, GABARAPL1, GABBR2, GABRP, GABRR3, GALNT10, GALNT14, GALNT8, GALNTL6, GAPVD1, GATA6, GCM1, GCN1, GCOM1, GFM1, GFRA3, GHSR, GJA1, GLCCI1, GLDC, GLI3, GLRA3, GLYATL2, GMDS, GMPR, GNB4, GNPDA2, GNPTAB, GOLIM4, GON4L, GPAM, GPATCH8, GPC3, GPC4, GPCPD1, GPR101, GPR151, GPR160, GPR37L1, GPR52, GPR6, GPT2, GPX8, GRAMD2B, GREB1L, GREM2, GRHL2, GRHPR, GRIA3, GRID2, GRIK3, GRIK4, GRIN2A, GRIN3A, GSE1, GUCA2A, GUCY1A2, GUCY2C, GUCY2D, GUSB, GYG1, GYPC, H2BC3, H4C11, HAPSTR1, HBEGF, HDAC4, HDAC8, HDGFL1, HEATR3, HEG1, HHIPL2, HINT1, HIP1, HLA-DMA, HLCS, HLX, HM13, HOXA6, HPF1, HPGD, HPGDS, HPRT1, HS3ST3A1, HS6ST1, HSDL1, HSPA4, HSPA9, HSPBAP1, HTATSF1, HTR1A, HYCC1, ICOS, IDS, IFITM3, IFRD1, IFT27, IGF2BP2, IGFBP3, IGLL1, IGSF1, IGSF10, IGSF11, IL1RAP, IL20RB, IL38, IL6R, INO80D, INPP4B, INPP5A, INSR, INTU, IPMK, IQGAP1, IRF2BP2, IRF4, ISL1, ISM1, ITGA1, ITGA2, ITGA4, ITGB5, ITM2C, ITPK1, ITPKB, ITPR2, ITPR3, ITSN1, JADE1, JAG1, JAKMIP1, JAM2, JMJD1C, JRK, KALRN, KAT6A, KCNE2, KCNH8, KCNIP1, KCNJ1, KCNK10, KCNMA1, KCNU1, KCTD3, KCTD8, KDM2B, KDM4C, KDM5D, KDR, KIAA0408, KIAA1210, KIAA1586, KIF2A, KIRREL1, KLF9, KLHDC8A, KLHL1, KLHL13, KLHL3, KLHL31, KLHL35, KLRB1, KLRC4-KLRK1, KMT2A, KNCN, KRAS, KSR2, KTN1, L3MBTL3, LACTBL1, LAIR2, LAMA2, LAMP2, LAMP5, LARP1, LASP1, LCE2D, LCORL, LCP1, LDLRAD4, LDLRAP1, LEMD3, LHFPL2, LHX8, LIAS, LIMA1, LIMCH1, LIMK1, LIN28A, LIN28B, LIPH, LLGL2, LMNTD1, LMO1, LMO2, LMO4, LNPK, LOX, LPIN2, LRATD2, LRCH1, LRCH3, LRIG1, LRP4, LRP6, LRRC4C, LRRC55, LRRC8D, LRRCC1, LRRFIP1, LRRK1, LRRTM4, LSAMP, LTBP2, LTBP4, LY6H, LZTS1, MACF1, MACROD2, MAD2L1, MAGEL2, MAMDC2, MAML1, MAMLD1, MAN1C1, MAP1LC3C, MAP2, MAP2K4, MAP3K12, MAP6, MAP9, MAPK1, MAPRE1, MARK1, MARVELD3, MASP1, MAST4, MAT2B, MATR3, MB21D2, MBNL1, MBNL3, MC2R, MCF2L, MCF2L2, MCTP2, MDFI, MDGA2, MDM2, ME2, MECOM, MED12L, MED13, MED13L, MED14, MED18, MED30, MEGF10, MEIS1, MEIS2, MELTF, METTL4, MEX3C, MFAP3, MFAP5, MFF, MFHAS1, MFSD1, MGAT5, MGLL, MGST2, MICAL3, MIDEAS, MIMS2, MKRN3, MLLT3, MLLT6, MMADHC, MN1, MNS1, MOB3B, MORC4, MOSPD2, MPPED2, MPRIP, MPV17L2, MROH2B, MRPL22, MRPL32, MRPL33, MRPL48, MRPS18A, MS4A7, MSANTD3, MSI2, MSL2, MSLN, MSTO1, MT2A, MTERF1, MTHFD1L, MTM1, MTMR10, MTREX, MTRR, MTSS1, MTUS1, MUC3A, MUC4, MVB12B, MVP, MXRA7, MYH15, MYH9, MYL2, MYO10, MYO16, MYO1B, MYO3B, MYOF, MYOM1, MYSM1, NAA60, NALCN, NANOG, NAT1, NAT2, NATD1, NAV2, NAV3, NBAS, NBEA, NBPF8, NBPF9, NCBP2AS2, NCBP3, NCEH1, NCKAP5, NCOA3, NCOR2, NDFIP1, NDST1, NDUFA10, NDUFB4, NDUFS4, NDUFV2, NECAB3, NEDD9, NEGR1, NEK6, NEURL1, NEUROG1, NFATC2, NFE2L3, NFIA, NGEF, NHLH1, NHLRC3, NHSL1, NID2, NINJ2, NKRF, NKX2-8, NLGN1, NLRC5, NMD3, NME5, NMUR2, NNT, NODAL, NOL4, NOP2, NOVA1, NPAS2, NPM1, NR5A2, NRBF2, NRCAM, NREP, NRF1, NRG1, NRIP1, NRXN3, NSD1, NSD3, NSMAF, NSUN6, NTMT1, NTNG1, NUDCD1, NXPE3, NXPH1, OGDH, OLFM3, OLIG3, OLR1, OPA1, OPA3, OPCML, OPRK1, OR13D1, OR13G1, OR51M1, OR6A2, ORAI1, OSBPL10, OSBPL11, OSR1, OTULIN, OTX2, OXA1L, OXCT1, PABIR3, PABPC3, PACSIN1, PACSIN2, PACSIN3, PAK1, PAK3, PALD1, PALLD, PALM2AKAP2, PALS1, PAN3, PAPPA, PARD3, PARD6B, PARP11, PAWR, PBDC1, PBX1, PCCB, PCDH1, PCDH12, PCDH15, PCDHA4, PCDHB10, PCDHB15, PCDHB4, PCDHGA1, PCDHGC3, PCLO, PCSK1, PDE1C, PDE4D, PDGFC, PDK4, PDLIM1, PDLIM4, PDSS2, PDZD11, PDZD2, PDZRN3, PEMT, PEX39, PEX5L, PFDN1, PFN3, PGC, PGCKA1, PGM3, PHACTR1, PHACTR2, PIANP, PIK3C2G, PIK3C3, PIK3R1, PIK3R4, PIM1, PIP4K2A, PITPNC1, PKIA, PKP2, PLA2G4D, PLAAT1, PLBD1, PLCB1, PLCB4, PLCH1, PLEKHG1, PLEKHG6, PLEKHG7, PLG, PLP1, PLPP4, PLS3, PLSCR2, PLXNA4, PLXNC1, PLXND1, PMFBP1, PNPT1, POC1B-GALNT4, POMGNT2, POMP, POU6F2, PPARGC1A, PPARGC1B, PPDPF, PPID, PPM1F, PPM1H, PPP1R17, PPP1R21, PPP1R8, PPP2R2A, PPP2R2B, PPP2R5E, PPP4R2, PRDM1, PRDM6, PRDX5, PRELID2, PRELID3A, PREX2, PRICKLE2, PRIM2, PRKACG, PRKCH, PRKCI, PRKD1, PRLR, PROS1, PRR16, PRRC1, PRRC2B, PRRX2, PRSS12, PRSS23, PSD2, PSD3, PSD4, PSME4, PSPC1, PTAR1, PTCD2, PTGFRN, PTH1R, PTK2, PTK7, PTPA, PTPN2, PTPRC, PTPRM, PTPRO, PUM1, PWWP2A, PXDN, PXYLP1, QPRT, R3HCC1L, RAB23, RAB30, RAB3B, RAB3C, RAD23B, RAD51B, RAD52, RAD54L2, RAG1, RALGPS1, RANBP17, RANBP6, RANBP9, RAP1B, RAP2B, RAPGEF2, RAPGEF4, RAPGEF6, RARB, RASAL2, RASGRF1, RASSF4, RBBP5, RBBP8, RBFOX1, RBM11, RBM47, RBMS3, RBMX, RBPJ, RCAN1, RCN1, RCN3, RCVRN, REEP3, RELL1, RERE, RERGL, REV1, RFX3, RGS13, RHAG, RHBDF2, RHOBTB1, RHPN2, RIMKLB, RIN2, RIT2, RLN3, RMND5A, RND3, RNF130, RNF145, RNF43, ROBO2, ROPN1B, RREB1, RSBN1, RSL24D1, RSRP1, RTL9, RUBCN, RUFY1, RUFY3, RUFY4, RWDD4, S100A11, S100A2, SAP30L, SAPCD1, SCAPER, SCG2, SCGB1D1, SCGB3A2, SCML4, SCNN1A, SCP2, SDC2, SDCCAG8, SEC11C, SEC61G, SEC63, SELENOP, SELENOT, SELL, SEMA4D, SEMA5B, SEMA6A, SEPHS1, SEPSECS, SERINC3, SERP2, SERPINB11, SERPINB5, SERPINB8, SERPINB9, SERTAD2, SERTM2, SESTD1, SETD5, SEZ6L, SGPP2, SH2D1A, SH3BGRL2, SH3BP5, SH3PXD2A, SH3PXD2B, SHB, SHE, SHISA5, SHLD1, SHLD2, SHOC1, SHOX, SHROOM2, SHROOM3, SIAH3, SIK3, SIL1, SIPA1L2, SIPA1L3, SKA1, SKAP1, SKIDA1, SLC12A8, SLC13A1, SLC15A1, SLC16A10, SLC17A9, SLC22A15, SLC22A23, SLC25A26, SLC25A36, SLC25A39, SLC25A5, SLC26A2, SLC26A8, SLC2A14, SLC2A3, SLC30A6, SLC32A1, SLC35A1, SLC35D4, SLC35F2, SLC35F6, SLC36A3, SLC37A3, SLC38A9, SLC3A2, SLC44A1, SLC45A3, SLC46A3, SLC66A2, SLC6A6, SLC6A7, SLC7A11, SLC7A5, SLC7A7, SLC9A1, SLC9A6, SLCO4C1, SLITRK2, SLX4IP, SMAD7, SMAD9, SMAP2, SMARCC2, SMG6, SMIM10, SMIM10L2B, SMLR1, SMPD3, SMYD3, SNCAIP, SNCB, SND1, SNX18, SNX2, SNX24, SNX25, SNX27, SNX29, SNX5, SORBS1, SOX3, SOX5, SOX9, SPANXN3, SPANXN4, SPARC, SPATA19, SPATA7, SPEN, SPINK7, SPOCK1, SPOCK3, SPRED2, SPRY2, SPTAN1, SPTBN1, SPTLC1, SPTSSA, SRCIN1, SRPK2, SRRM1, SRRM3, SRSF9, SSBP2, SSBP3, ST3GAL4, ST6GAL1, ST6GALNAC5, ST8SIA4, STARD9, STAT3, STEAP1B, STIM2, STK10, STK26, STK38L, STMN2, STMN4, STON1, STON2, STX18, SUB1, SULF2, SULT1B1, SUMF1, SV2C, SYBU, SYNDIG1L, SYNE1, SYNJ2BP-COX16, SYNPO, SYT4, TACC1, TAF1B, TAFA1, TAMM41, TARS1, TATDN2, TBC1D15, TBC1D2, TBC1D23, TBC1D5, TBC1D9, TBCA, TBCD, TBL1Y, TBX3, TCERG1, TCF12, TCF4, TCF7L2, TCL1B, TCP11, TEAD1, TEAD4, TEFM, TENM2, TENM4, TENT5B, TET2, TEX13A, TEX44, TFCP2L1, TFDP2, TFEB, TGFBR3, THBS4, THRAP3, THUMPD3, TIAM1, TIAM2, TIFAB, TLE3, TLN2, TM4SF18, TM4SF20, TMC3, TMC7, TMCC1, TMED9, TMEM11, TMEM114, TMEM131, TMEM131L, TMEM132D, TMEM164, TMEM183A, TMEM184B, TMEM185A, TMEM255A, TMEM260, TMEM44, TMEM45A, TMEM63A, TMEM87B, TMPRSS15, TMPRSS4, TMSB4X, TMTC2, TMTC4, TMX4, TNFAIP3, TNFRSF1A, TNFSF10, TNIK, TNK2, TNR, TNS3, TOB1, TOM1L2, TOPBP1, TOR1B, TOX3, TPPP, TPRG1, TPTE2, TRA2B, TRAPPC13, TRHDE, TRIM16, TRIM2, TRIM24, TRIM32, TRIM40, TRIM47, TRIM64B, TRIM71, TRIO, TRPC5OS, TRPC7, TRPM1, TRPV3, TSC1, TSC22D1, TSC22D3, TSEN2, TSHZ2, TSLIG2, TSPAN18, TSTD2, TTC28, TTC39B, TTC7A, TTLL1, TTLL11, TTLL5, TUBA1C, TUSC3, TWIST1, TXN, TYRP1, TYW2, U2SURP, UBAP1, UBC, UBE2D2, UBE2E1, UBE2S, UBE4B, UBIAD1, UBN1, UBR5, UBXN1, UFC1, ULK1, UNC5CL, UPF2, UQCRFS1, URM1, USP10, UST, UVRAG, VAC14, VGLL4, VMP1, VPS8, VRTN, VSIG1, WDFY2, WDPCP, WDR1, WDR25, WDR44, WDR82, WDR87, WFDC9, WHRN, WIPF2, WIPF3, WNT3, WRNIP1, WSB2, WWC2, WWOX, XIAP, XKR4, XXYLT1, XYLT2, YAE1, YBX3, YEATS2, YME1L1, YTHDC2, ZBTB2, ZBTB20, ZBTB25, ZBTB39, ZC3H14, ZC3H7B, ZC3HAV1, ZC3HC1, ZC4H2, ZDHHC19, ZEB2, ZER1, ZFAND3, ZFAND5, ZFP42, ZFR, ZFYVE27, ZGRF1, ZIC3, ZMIZ1, ZNF182, ZNF184, ZNF185, ZNF22, ZNF275, ZNF28, ZNF311, ZNF320, ZNF326, ZNF350, ZNF37A, ZNF462, ZNF486, ZNF491, ZNF492, ZNF506, ZNF536, ZNF584, ZNF608, ZNF609, ZNF648, ZNF664, ZNF69, ZNF704, ZNF705A, ZNF726, ZNF763, ZNF83, ZNF836, ZNF875, ZUP1

Column: 41467_2022_30924_MOESM5_ESM.xlsx-CO8-SYMBOL
Caption: transposase-accessible chromatin sequencing (ATAC-seq) of the intermediates according to their fluorescence dynamics (Supplementary Data **3**)  Supplementary Data 3
Genes (854): ABCA1, ABCA13, ABCA4, ABCC12, ABI3BP, ABLIM3, ABR, ACAD9, ACKR3, ACSF3, ACSL3, ACSL4, ACTB, ACTL7B, ACTN4, ACTRT1, ADAMTS3, ADAMTS6, ADAMTS9, ADAMTSL4, ADAP1, ADCY2, ADD3, ADGRB3, ADGRL2, ADGRL4, ADIPOQ, ADORA1, ADRB2, AFAP1, AFAP1L1, AFAP1L2, AHRR, AICDA, AIM2, AKNA, ALDH1A2, ALDH7A1, ALG10, ALG10B, ALPG, ANKRD1, ANKRD55, ANO2, ANXA2, ANXA6, AOAH, AP3M2, APAF1, APLNR, APP, ARAP1, ARAP3, ARB2A, ARFIP2, ARHGAP23, ARHGAP26, ARHGAP32, ARHGAP4, ARHGAP42, ARHGEF10L, ARK2C, ARK2N, ARMC3, ARPC1B, ARSI, ASAP1, ASTN2, ATF7IP, ATG9B, ATOSA, ATP2B1, ATP6V0A4, ATP6V1G3, AXIN2, B3GAT2, B4GALNT3, BARHL1, BASP1, BATF3, BBX, BCAS3, BCL6, BCOR, BEAN1, BFSP2, BGN, BICD2, BIN1, BLM, BMF, BMP2, BMP7, BMPER, BPIFA2, C1QTNF3, C1orf105, C1orf198, C3orf52, C5orf24, C5orf47, CACHD1, CADM2, CAMK2A, CAMKK2, CANX, CAP2, CCDC158, CCDC160, CCDC32, CCDC33, CCDC50, CCDC57, CCDC71L, CCDC80, CCNE1, CCNQ, CCT6B, CD180, CD47, CD6, CD9, CDC42EP4, CDC7, CDCA7L, CDH11, CDH17, CDH20, CDH23, CDH4, CDH5, CDH6, CDK1, CDK14, CDKL1, CDX1, CDYL, CEACAM7, CELSR1, CEMIP2, CEP120, CEP162, CGGBP1, CHCHD6, CHD4, CHD6, CHL1, CHSY3, CIMAP3, CLEC16A, CLEC1A, CLEC3A, CLEC4D, CLINT1, CLNK, CLPB, CLTB, CLU, CMKLR1, CNKSR3, CNOT12, CNTN5, CNTNAP5, COL22A1, COL23A1, COL26A1, COL27A1, COL8A1, COLGALT2, COP1, CORO1C, CORO2B, COX11, CPB1, CPEB3, CPLX2, CPNE4, CPSF4, CPZ, CR1L, CREBL2, CSF1R, CSMD3, CSNK1A1, CTNNA2, CTNNB1, CTNND2, CTSO, CUX1, CYB5B, DAOA, DBN1, DBP, DCC, DDR2, DDX18, DELE1, DERA, DGKG, DGLUCY, DIAPH3, DLC1, DMRT3, DMRTB1, DNAH5, DNAJC15, DOCK10, DOCK11, DPPA2, DRC9, DSC1, DSG1, DUSP10, DUSP5, DVL3, DYNC1I1, DYNC1LI2, DZIP1L, EDARADD, EEPD1, EFNA5, EFNB2, EGFLAM, EGLN1, EGR1, EGR2, EHD4, EIF4E1B, EIF4EBP1, ELF3, EMP1, ENAH, ENKUR, ENPP6, ENTPD4, EPB41L2, EPHA3, EPHA4, EPHA7, EPHB1, EPHX1, ERC1, ESRRB, ESRRG, ETDC, ETF1, ETV1, ETV3, ETV3L, ETV4, ETV6, EVA1A, EVA1C, EXT1, EXT2, F3, FAM107B, FAM13B, FAM178B, FAM180A, FAM193B, FAM3C, FANCF, FAT1, FBLIM1, FBXL14, FBXL17, FBXO7, FBXW11, FEM1C, FGF1, FGF12, FGF18, FGF2, FGF8, FGFR1, FGFR2, FGFR3, FIGN, FLRT1, FOXI1, FOXK2, FOXN3, FOXP2, FRMD1, FRMD3, FRMD4B, FRMD7, FRMPD3, FRS3, FRY, FSCB, FSTL4, FTMT, FUNDC2, FZD5, FZD7, GABARAPL1, GABRG2, GABRQ, GADD45B, GALNT10, GATAD2A, GBA3, GBE1, GFRA3, GHRHR, GM2A, GMDS, GNA12, GNAQ, GNPDA1, GOT2, GPA33, GPAM, GPR149, GPR19, GPR75-ASB3, GPR82, GRAMD2A, GRAMD2B, GREB1L, GRIN2B, GRK6, GRM4, GUCY2F, GULP1, GXYLT1, GXYLT2, HACE1, HAPLN1, HAS2, HCRTR2, HEY1, HHAT, HIF1A, HIPK3, HIVEP2, HK2, HLA-DRB1, HMGA2, HMGB3, HMGCS1, HMX1, HNRNPF, HS6ST1, HS6ST2, HSBP1L1, HSPA4, HSPB1, HSPB3, HTR4, IDH2, IDS, IFNG, IFNLR1, IGF2R, IGSF5, IGSF9, IL20RB, IMPG1, INAFM2, INPP4B, INSYN2B, IP6K2, IQCJ-SCHIP1, IQGAP2, IQSEC1, IRF1, ISL1, ITGB5, ITIH2, ITM2C, ITPRIP, JADE2, JCAD, KALRN, KANK4, KCNAB1, KCNH7, KCNIP3, KCNJ15, KCNK2, KCNK5, KCNU1, KCTD3, KDM4C, KDM7A, KHDRBS3, KIAA0513, KIAA1217, KIAA1614, KIF16B, KIF2A, KIRREL1, KIT, KLF12, KLF5, KLF7, KLHDC7A, KLRG2, KRTAP5-6, KY, L1CAM, LAMB1, LARP1, LASP1, LCLAT1, LCORL, LDHB, LDLRAD1, LEPR, LGR4, LHFPL2, LMNB1, LMTK2, LNX1, LOXL2, LRATD2, LRP1B, LRP6, LRRC7, LRRC70, LRRC8D, LSAMP, LTBP2, MAF, MAGEL2, MAGOHB, MAL, MAML1, MAML2, MAN1C1, MAN2A1, MANEA, MAP1B, MAP2, MAP3K8, MARK1, MARS1, MAST4, MB21D2, MBD2, MC2R, MCTS1, MDFI, MEAK7, MED13L, MEGF10, MEI4, MEIS1, METTL2B, MEX3C, MFAP3, MFAP5, MGAT3, MGST1, MINAR2, MORC4, MPPED2, MRO, MROH2B, MRPS31, MSR1, MTBP, MTCL1, MTHFD1, MTM1, MTURN, MTUS1, MUC20, MUC4, MVK, MYH9, MYLK3, MYO1B, MYOF, MYT1L, MYZAP, N4BP3, NANOS1, NCAPD2, NDFIP1, NEGR1, NEIL3, NEK6, NELL1, NEUROD1, NEUROG1, NFATC2, NFIA, NFKB1, NGLY1, NHSL1, NINJ2, NMBR, NMNAT2, NMUR2, NOVA1, NOX3, NPIPB2, NRARP, NRG2, NRG3, NSG2, NTF3, NUAK2, NUDT12, NXN, NXPH1, OLAH, OLFM3, OPA1, OR1M1, OR5AS1, OR5K4, OSBPL8, OTUD1, P2RX4, P2RY1, P2RY14, P3H2, PABPC3, PALLD, PAPPA2, PARP11, PARP16, PAX1, PCDH1, PCDH15, PCDH17, PCDH19, PCDH9, PCDHB8, PCDHGC5, PCTP, PDE2A, PDE4D, PDP2, PDZD2, PDZD8, PEG3, PFKFB4, PHC2, PHF14, PHTF2, PHYKPL, PIK3CB, PIM1, PIWIL4, PKIG, PKP1, PLA2G4F, PLAAT1, PLBD1, PLD1, PLEKHG1, PLEKHG6, PLEKHM2, PLPP6, PLXDC2, PLXNA1, PLXNA2, PLXND1, PNCK, PODXL, POLR3A, POU1F1, POU3F4, POU5F1, POU6F2, PPARGC1B, PPM1L, PPP1R17, PPP1R2, PPP1R2B, PPP2R2B, PRELID2, PREX1, PRKD1, PRND, PRR16, PRRC2C, PRSS12, PRSS35, PRTG, PSAP, PSMA6, PTCD1, PTCH1, PTPA, PTPRD, PTPRO, PUM2, RAD23B, RAD50, RAI14, RALGAPA2, RAP2B, RAP2C, RAPGEF3, RASL11B, RASSF4, RBM41, RBM8A, RCOR3, RELL1, RFC3, RFX3, RGS6, RHOB, RHOBTB2, RIMKLB, RIN2, RIOK2, RMND5B, RNF223, ROBO1, ROBO2, RSPRY1, RUNX1, RUSC2, RUVBL1, RYBP, SAE1, SAP30L, SAR1B, SAV1, SCAND3, SCAPER, SCARB1, SCFD2, SCGB3A2, SCHIP1, SCN5A, SCNN1B, SEC61G, SEMA3C, SEMA4B, SEMA4C, SEMA5A, SENP5, SEPTIN6, SERPINB1, SESTD1, SGCA, SGCE, SGMS2, SH2D1A, SH3PXD2A, SH3PXD2B, SH3TC2, SHB, SHROOM3, SIAH2, SIL1, SLC12A2, SLC19A3, SLC1A2, SLC20A2, SLC23A2, SLC24A5, SLC25A13, SLC25A36, SLC25A48, SLC25A51, SLC28A1, SLC45A3, SLC4A7, SLC6A19, SLC7A11, SLC7A6, SLCO3A1, SLN, SLURP1, SMAD3, SMIM30, SMOC2, SMPDL3A, SMURF1, SMYD2, SNX18, SNX24, SNX8, SORCS2, SOWAHC, SOX17, SOX3, SOX5, SOX6, SPACA6, SPARC, SPINK2, SPMIP3, SPRED1, SPSB4, SPTLC3, SQOR, SQSTM1, SRSF4, SSBP3, ST6GAL1, STAT6, STC1, STK10, STK39, STMN2, STON1-GTF2A1L, STPG3, STX1A, STX8, SUGCT, SULF1, SULF2, SULT1C2, SV2C, SYNPO2, SYT10, SYT16, SYT17, SYTL4, TAFA1, TAFA4, TANC1, TAS2R41, TBC1D5, TCF7L1, TEAD1, TEAD4, TEK, TENM3, TET2, TET3, TEX13A, TEX52, TFAP2C, TFB1M, TFCP2L1, TFEB, TFRC, TGM2, THY1, TIAM2, TIFAB, TIMD4, TIMM21, TKT, TLE1, TLL1, TMC1, TMCC3, TMEM108, TMEM109, TMEM131, TMEM268, TMEM98, TMPRSS4, TMTC2, TMTC4, TNFAIP3, TNFAIP8, TNIP3, TNRC6B, TNS3, TP63, TPBG, TPM1, TRAM1L1, TRIB2, TRIM32, TRIO, TRIOBP, TRMO, TRMT11, TRPC6, TRPS1, TSLIG3B, TSN, TSNARE1, TSPAN17, TSPAN18, TSPAN9, TTC3, TTC7A, TUSC3, TUT7, TWIST2, TXN, UBASH3B, UBE2B, UBTD2, ULBP1, UNC93A, UPK2, UPP1, VBP1, VDAC1, VDAC2, VEZF1, VIT, VRK2, VWDE, WDR75, WNT7A, WNT8A, WWC1, WWOX, WWTR1, XKR4, XRCC5, XXYLT1, YBX3, ZBBX, ZBED1, ZBTB18, ZBTB20, ZDHHC11, ZDHHC11B, ZEB2, ZFAT, ZFP42, ZFP62, ZFPM2, ZIC3, ZIC4, ZMIZ1, ZMIZ2, ZMYM4, ZMYND8, ZNF185, ZNF248, ZNF253, ZNF358, ZNF385D, ZNF440, ZNF441, ZNF454, ZNF462, ZNF471, ZNF518B, ZNF532, ZNF558, ZNF585B, ZNF592, ZNF608, ZNF621, ZNF713, ZNF736, ZNF75D, ZNF831, ZNF878, ZNF90, ZNF92, ZSCAN10

Column: 41467_2022_30924_MOESM5_ESM.xlsx-OC1-SYMBOL
Caption: transposase-accessible chromatin sequencing (ATAC-seq) of the intermediates according to their fluorescence dynamics (Supplementary Data **3**)  Supplementary Data 3
Genes (479): ABCA1, ABCA4, ABHD11, ABTB1, ACKR2, ADAMTS17, ADAR, ADCY2, ADGRA2, ADGRE1, ADGRG6, AHCYL1, AHDC1, AKNA, AKR1B15, ALDH1L1, ANAPC13, ANKMY2, ANTKMT, AP2A2, AP3D1, APP, ARAP3, ARG2, ARHGAP27, ARID1B, ARK2C, ATF3, ATOH8, ATP10B, ATP6V0A1, ATXN7L1, BACH2, BAIAP2, BIN1, BMPER, BOC, BRF2, BSCL2, CABP1, CACNA1E, CALN1, CBX7, CCDC178, CCDC192, CCN4, CCNJL, CD200, CD82, CDC14A, CDC42EP4, CDH3, CDK5R1, CECR2, CELF3, CELF4, CFAP65, CHCHD6, CIMIP2C, CLEC3A, CLIC5, CLIP4, CLMP, CLVS1, CLYBL, CNNM3, CNTFR, CNTNAP2, COL8A1, COTL1, CPNE5, CRABP2, CRB2, CSMD1, CSRP1, CSTPP1, CTIF, CUEDC1, CXXC5, CYB561, CYTH1, DAB1, DAB2, DAB2IP, DCAF6, DCLK1, DHRS3, DHX35, DIAPH3, DIDO1, DISP1, DISP2, DLGAP1, DLGAP4, DLX5, DNAJB12, DNAJB5, DNAJC13, DPY30, DUSP12, DUSP8, DYNLT1, DYNLT5, EBF1, EFNA5, EFNB1, EHBP1, EIF3L, ELF4, ELP3, EPHA3, EPHB2, EPS8L3, ERCC1, ESM1, EYA1, EYS, FASLG, FAT4, FBN2, FBXL7, FMOD, FN1, FOXB1, FRA10AC1, FRS2, FXYD4, GABRP, GALNT13, GALR1, GALT, GCNT2, GFRA2, GJA1, GJD2, GLIS2, GLYATL1, GNAZ, GNG2, GOLM1, GPATCH1, GPC6, GPR142, GPR153, GPR156, GRAMD1B, GRAP2, GREB1L, GRID2, GRIN2B, GRXCR2, GUCY1A2, HABP2, HDAC1, HES3, HEXB, HK2, HMGCLL1, HMHB1, HS3ST6, HSPB8, HTR1A, ID4, IGFBP7, IL22RA1, INHA, ISYNA1, ITGB4, JADE2, JAK1, JAKMIP3, JPT1, KAZALD1, KCNAB1, KCNC2, KCNC3, KCNK17, KCNMA1, KCNN2, KIAA1217, KLF6, KLHL29, KRR1, KRTAP10-7, LACTBL1, LAMA5, LARGE1, LBHD2, LCORL, LCP2, LDB2, LEPROT, LGI4, LHFPL6, LIF, LIMK1, LMX1A, LNPEP, LNPK, LPCAT2, LPCAT4, LRP2, LRRTM3, LRTM2, LTBP1, LUZP2, LYPD6B, LYRM4, LYSMD2, MAFA, MAFB, MAP3K21, MARCHF1, MBNL2, MED13L, MEOX1, MLLT3, MRM2, MSR1, MYF5, MYH9, MYL6, MYLIP, MYLK, MYLK3, MYO10, MYO1B, MYOF, MYOM2, NCK2, NCLN, NCOR2, NDUFB4, NECTIN3, NEFL, NEMP1, NEO1, NET1, NFASC, NFATC2, NFIA, NHSL3, NKAIN2, NLGN1, NOS2, NPAS4, NPL, NR1D1, NRXN1, NTRK2, NUDCD3, NXF1, NXPH2, OMA1, P2RY2, P2RY6, PADI1, PAM, PAPPA2, PARD3, PAX7, PCDH1, PCDH7, PCDH9, PDE4D, PER3, PGAM2, PHACTR3, PHF21A, PI15, PI4KB, PIERCE1, PISD, PJA1, PKD1L2, PLAGL1, PLAU, PLCB2, PLCB3, PLD1, PLEK, PLEKHA6, PLEKHG1, PLEKHH1, PLK2, PLPP3, PNP, PODXL, POP4, POU3F2, PPCDC, PRAME, PRDM5, PRKCB, PRMT8, PRR16, PRSS2, PRTG, PTH1R, PTP4A3, PTPRM, PTPRN2, PWWP3B, PXDC1, PYGM, RAB3C, RAD23A, RAD51AP2, RAD51B, RALGAPA2, RAP1GAP2, RAPGEF1, RAPGEF5, RARA, RBCK1, RBFOX2, RBM28, RET, RFTN1, RFX4, RGS1, RHOB, RNASE4, RTN4, RUSC2, RXRA, RYBP, SAXO6, SAYSD1, SBK2, SCG2, SCGN, SCN5A, SCN9A, SDC2, SDC3, SDK1, SEC31B, SEL1L2, SEMA3B, SEMA3C, SEPHS1, SEPTIN6, SEPTIN9, SERPINA9, SERPINE3, SGSM2, SHANK3, SHISA2, SHROOM3, SIM1, SIM2, SIPA1L3, SKI, SLC12A4, SLC20A2, SLC25A48, SLC2A9, SLC35F3, SLC35F4, SLC5A12, SLC7A5, SLC8A1, SLIT2, SLITRK6, SMS, SNCA, SNX18, SOX1, SOX14, SPARC, SPOCK1, SPRED1, SPRED2, SPTB, SRRM3, SRRM4, SRXN1, SSH1, ST6GALNAC3, STAB2, STAC, STAM, STARD9, STIM2, SUGCT, SUMO2, SV2C, SYT1, SYTL4, TACR2, TAGLN3, TBC1D1, TBC1D16, TBC1D24, TBC1D9, TCAF1, TCF20, TCF7L1, TENM2, TENM4, TEX44, TEX9, THNSL2, THSD4, THUMPD3, TIGAR, TLE3, TLN1, TLR4, TMEFF1, TMEFF2, TMEM161B, TMEM170B, TMEM64, TMEM72, TMPRSS13, TMSB10, TNIP1, TNNT1, TNNT2, TNS1, TOMM20, TP73, TPPP, TRDMT1, TRIM62, TRPM3, TRPM8, TSPAN11, TSPYL5, TTBK1, TUNAR, TXLNB, UBE2B, UBE2E1, UBE2H, UBE2J2, UGT3A1, UNC13A, UNC13C, UNC45A, UNC5CL, UQCC2, USP6NL, VEGFD, VNN1, VPS8, VSNL1, WASF2, WDR36, WDR72, WDTC1, WIPF2, WIPI1, WRAP53, WWTR1, XIRP2, XKR6, XRN1, YY1, ZCCHC3, ZFPM2, ZHX2, ZIC4, ZMIZ1, ZNF106, ZNF185, ZNF219, ZNF268, ZNF292, ZNF334, ZNF367, ZNF608, ZNF628, ZNF660-ZNF197, ZNF704, ZPLD1, ZSWIM2

Column: 41467_2022_30924_MOESM5_ESM.xlsx-OC2-SYMBOL
Caption: transposase-accessible chromatin sequencing (ATAC-seq) of the intermediates according to their fluorescence dynamics (Supplementary Data **3**)  Supplementary Data 3
Genes (77): ADGRL2, ADGRL3, ASAP1, BCAN, BICDL1, BTF3L4, C6orf141, CACHD1, CAPSL, CDH7, CFHR5, CHSY3, CITED2, CLDN23, COL25A1, COL4A2, COX7C, CRYBG3, CSRNP3, CTHRC1, CYP2C9, DAB1, DACH1, DAOA, DCHS2, DISP1, DLG2, DOCK4, FAM149A, FNDC3B, FOLH1, GAS2L3, GLDN, GRIA4, HIVEP2, ITGB1, KCNIP4, KCNMA1, KSR2, LRFN2, LRRC53, LUZP2, MAP3K7, MGST2, MYOCD, NR6A1, NRG3, OPCML, OR10C1, PAG1, PCOLCE2, PDE7A, PLXND1, PRKG1, PRR16, RAI14, RGS17, RGS5, ROPN1, SDK1, SFT2D1, SHB, SMYD2, SMYD3, SNTB1, SPRY4, SULF1, SVIL, TDRD3, TENT5A, TFDP3, TMEM100, TMEM161B, VTN, XIRP2, ZFAT, ZNF704

Column: 41467_2022_30924_MOESM5_ESM.xlsx-OC3-SYMBOL
Caption: transposase-accessible chromatin sequencing (ATAC-seq) of the intermediates according to their fluorescence dynamics (Supplementary Data **3**)  Supplementary Data 3
Genes (68): ABTB1, ADGRG1, ADRA2C, AHDC1, ANKH, ANKS1B, APP, ARHGEF17, ARRDC3, ASXL3, ATP10D, ATP2B2, CAST, CELF4, DIPK2A, DNAJC5B, EPHA3, EPHA6, EPHB1, FAM120B, FAM170A, FAM171B, FAT1, GADD45G, GEM, GRAMD1B, GUCY1A2, HHIP, HS3ST5, IFI6, ITGA6, MCF2L, MEGF10, MICOS10, MTPN, NEGR1, NFIB, NRXN1, NTM, PAPPA2, PODXL, PTPN14, PTPRU, RAB27B, RALB, RGMB, RND3, SGCZ, SKOR1, SLAMF8, SLC35F1, SLCO2B1, SMARCA2, SORL1, SPRY4, STXBP6, TACR3, TENM2, TFEC, THEM4, TM4SF1, TRPC7, TSPAN5, UBE2E1, UNC5CL, VEPH1, VIPR1, ZNF608

Column: 41467_2022_30924_MOESM5_ESM.xlsx-OC4-SYMBOL
Caption: transposase-accessible chromatin sequencing (ATAC-seq) of the intermediates according to their fluorescence dynamics (Supplementary Data **3**)  Supplementary Data 3
Genes (57): ADD2, AGK, ARHGAP15, ASIC4, CADPS, CCDC85C, CDH7, CLXN, CNTN6, COPB1, CYYR1, DAPP1, DIAPH3, DLG5, GLI2, GLRA1, GLRB, HK1, KCNH5, KCNU1, KLHL14, KLHL4, LIMCH1, LIX1, LRMDA, LSP1, MBOAT2, MXRA8, NELL1, NOTCH3, NR2F1, NRXN1, OLFM3, PALLD, PARD3B, PCDHA6, PDE10A, PDGFC, PDSS1, PDZRN3, PLB1, PODXL, SALL3, SDC1, SELENOP, SLC24A4, SLC4A4, SLC6A15, SLIT3, SPEG, ST8SIA1, STEAP4, TBC1D9B, TCAF1, TTC7A, ZNF423, ZNF621

Column: 41467_2022_30924_MOESM5_ESM.xlsx-OC5-SYMBOL
Caption: transposase-accessible chromatin sequencing (ATAC-seq) of the intermediates according to their fluorescence dynamics (Supplementary Data **3**)  Supplementary Data 3
Genes (87): ADGRG1, ANGPT1, ARAP2, ARHGAP10, ATP1A4, AXL, BANK1, CAMK1G, CCDC85C, CDON, CMIP, COL26A1, COL4A1, CPA1, CTNNBIP1, CUEDC1, DACH1, DCHS2, DNAJB12, EPHA7, ERAP2, EXT2, F10, FOXJ2, FZD9, GAP43, GAS1, GATA3, GLI3, GPR68, HAND1, IFNGR1, IGDCC4, IGLL1, ITIH5, KALRN, KCNU1, KIF1B, KSR1, LRP12, MACROD2, MAFB, MAN1A1, MDM4, MGAT1, MYRFL, NDFIP1, NPAS3, OBSL1, OLIG1, PANX1, PAPPA, PAX3, PEX5L, PHC2, PIPOX, PKNOX2, PLPP2, PLPP7, PPP2R3B, PRR23E, PTCH1, PTPRG, PTPRJ, QKI, RFX4, RGMA, RHBDL3, RTEL1, SDC2, SEC31B, SLC2A12, SLC38A8, SNX18, TCF7L2, THRB, TRERF1, TSPAN5, VGLL4, VRTN, WLS, WNT3A, WWOX, XIRP2, XPNPEP1, ZBBX, ZNF251

Column: 41467_2022_30924_MOESM5_ESM.xlsx-OC6-SYMBOL
Caption: transposase-accessible chromatin sequencing (ATAC-seq) of the intermediates according to their fluorescence dynamics (Supplementary Data **3**)  Supplementary Data 3
Genes (371): ABCC1, ABCC8, ABHD1, ABHD16B, ACLY, ACOT7, ADGRL1, ADGRV1, ADRA2A, ADRA2B, AFF3, AGPAT4, AHDC1, AHR, AHRR, AJAP1, AJUBA, ALDH3B2, ANGPTL2, ANK3, ANKRD50, ANKS1B, ARAP3, ARHGAP26, ARL4A, ASIC4, ATG5, ATP2B3, B3GAT2, B3GNT5, B4GALNT3, BAG3, BCAR1, BCAR3, BIN1, BMP5, BMPR1B, BOC, BTBD17, BTG2, BUD13, C14orf132, C1orf141, C7, CACNA1G, CACUL1, CADM1, CALN1, CAMLG, CCDC39, CCSER1, CCSER2, CD244, CD8B2, CDH22, CDH23, CDK5RAP3, CDON, CELSR1, CEP112, CHI3L1, CHSY3, CKAP4, CLIC1, CNTN5, CNTNAP2, COL11A1, COL13A1, COL22A1, CORO2B, CORO7, COTL1, CRABP2, CRACR2A, CRB2, CRIM1, CROCC, CSF1R, CSNK1G3, CTNNA1, CTSO, CXCR5, CXXC4, CXXC5, DCAF5, DCBLD2, DCC, DDR1, DGKB, DGKD, DHRS12, DIO2, DLG5, DNAH2, DOC2B, DPP6, DRAXIN, DTHD1, DTL, EBF2, EFNA5, ELL2, ELP4, EMD, EML1, ENC1, EPB41L1, EPB41L3, EPC2, EPHA2, EPHB1, EPHB3, ERMN, ESM1, ETFB, EYA2, EYA4, FAM120B, FAM131C, FAT3, FBXW11, FEZ1, FIGNL2, FLYWCH2, FMN1, FNIP2, FOSL1, FRAS1, FRMD4A, FRRS1L, FSTL4, FUT5, FYB2, FZD2, GABRB3, GABRG2, GALNTL6, GASK1B, GLI2, GMDS, GNAO1, GNG12, GPC1, GPHN, GPR137B, GPR156, GPR158, GREB1, GRIK3, GRIN2B, GSE1, GTF2A1, HAP1, HAS2, HDAC9, HGF, HHIPL1, HMGCLL1, HS3ST3A1, HS3ST4, HS6ST1, HTR1A, ICE1, IFNG, IGFBPL1, IGHMBP2, IMPG2, INKA2, INO80C, INTU, IQUB, KALRN, KCNK3, KCNMA1, KCNN2, KCNQ5, KIAA0319, KIAA2012, KIF2A, KLF4, KLHDC8B, KLHL29, KRTAP13-3, L1CAM, LARP1, LASP1, LCTL, LEMD2, LIMS1, LMOD3, LPAR3, LPP, LRIG1, LRMDA, LRRC15, LRRC3B, MAN1A1, MARCKS, MAU2, MCC, MEX3C, MMADHC, MMP26, MN1, MNDA, MS4A4A, MSI2, MSX2, MUSK, MXI1, MYO16, NAV1, NCK2, NDRG1, NDST4, NECTIN3, NEDD9, NFASC, NFATC2, NKAIN2, NKPD1, NOL4, NR5A2, NRG3, NRIP1, NSMCE2, NTMT2, NTRK2, OMG, OR10D3, OTUB1, P3H2, PARD3B, PAX2, PAX7, PBX3, PCDH19, PCGF5, PDGFRB, PDZD2, PFKFB4, PHLDA1, PICK1, PITPNM3, PJA1, PKNOX2, PLCH1, PLCL1, PLCL2, PLEKHG3, PLPPR1, PNPLA3, POC1B, PPFIBP2, PPM1L, PPP2R3A, PREX1, PREX2, PRKCA, PRLR, PRMT2IP, PRMT6, PRR23E, PSMB1, PSMB7, PTCH1, PTHLH, PTPRK, PTPRZ1, PUS7L, PWWP2A, PXDN, RAB11FIP3, RAB25, RALGDS, RARB, RASGEF1C, RASSF10, RAX, RBBP6, RFTN2, RFX2, RGS8, RHOBTB3, RND3, RUNX1, SACK1F, SACK1G, SATB2, SCN7A, SDC1, SDK2, SEMA3C, SEMA5B, SFRP1, SGCD, SGSM2, SH2D6, SHQ1, SIM1, SLC10A2, SLC12A2, SLC22A23, SLC35F4, SLC44A5, SLC45A3, SLCO2A1, SMAD3, SMAD6, SMIM23, SMIM33, SMTNL2, SND1, SNED1, SNTB1, SOX5, SPAG16, SPRYD4, SPSB4, SSR2, ST6GAL2, STARD13, STK32A, STRIT1, SVEP1, SYNE3, SYNGAP1, SYT7, SYTL2, TASL, TBC1D16, TBX15, TCIM, TGFBR1, TGFBR3, THSD7B, TLR5, TMEM127, TMEM132B, TMEM132D, TMEM135, TMEM200C, TMEM63C, TMEM72, TMTC1, TMTC2, TP63, TRIB1, TRIM62, TRPC4, TSPAN14, TSPAN18, TUB, UNC5A, UNC5B, UNC5D, VCAM1, VEPH1, VRK2, WFIKKN1, WNT4, WNT7B, WSCD2, ZBTB16, ZFHX3, ZFR, ZMIZ1, ZNF488, ZNF608, ZNF658, ZNF804A
